Paper: PMC9415519
Gene lists read by software from the paper's tables and supplementary files (Rummagene). Names were converted to human gene symbols, whatever the organism studied; row order is not kept.

Column: peerj-10-13871-s005.docx-0-Gene
Caption: TWIST1, PRKACB, TWIST2, and seven up-regulated genes PPM1A, FGF14, CNTN1, L1CAM, VDR, DPYSL3, ARHGAP4 (**Table S2**)  Annotation information and expression changes of predicted target genes with the overexpression of BZRAP1-AS1 (Mouse tumor tissue sequencing data)  Click here for additional data file
Genes (12): DPYSL3 PRKACB PPM1A TWIST1 VDR ARHGAP4 TWIST2 RPS6KA6 FGF14 CNTN1 L1CAM LUM
